Paper: PMC13753672 (part 9 of 61)
Source: Rummagene, which extracts columns of genes from supplementary tables. Genes are given as human symbols even where the study used another organism, and not in the table's order.

Column: PTR-40-6154-s001.xlsx-Sheet1-Unnamed_24
Genes (1890): DDX56, SLC16A3, ACSF2, TRAPPC9, PLIN3, ECSIT, ENO1, PAFAH1B3, GPAA1, CRLF1, SNF8, SCRN2, NRGN, TBC1D20, CCS, GNL1, POSTN, LYST, INSYN1, TPST2, OPTN, ETHE1, SLC6A7, SEMA5A, NXN, ZXDC, SPECC1, RNF187, SDC1, MAPKAPK2, PMM1, DHPS, MSMP, NDUFC1, PTPN23, UNC45A, SNX21, LASP1, SPR, PLXND1, NINJ1, INO80B, NUDCD3, CENPV, BRMS1, IBA57, VARS1, OBSCN, CYC1, WBP1, DNASE2, RPS12, GAPDH, FAM180A, BCAR1, HILPDA, TMEM86A, MOCS1, PEF1, MRPL4, PACSIN3, BDKRB1, PLA2G6, VTCN1, UQCRFS1, CLDN9, TST, GORASP1, EDF1, SLC12A9, TKFC, HDAC6, SERGEF, USH1G, NADK, PEX16, SOCS1, DGAT1, GPAT3, CARMIL3, SLC4A2, SDC3, MRI1, FAM50A, DUSP8, DBNL, RIOX1, P2RY2, TSSC4, HYAL2, ATP6V0C, PIP4P1, CHPF2, LY6E, CMKLR1, SLC1A2, TNFRSF12A, NATD1, LGMN, SLC75A1, TYSND1, NUDT9, LRRC41, PIM3, KIF9, TSC2, FCSK, FOLR1, CABIN1, ADCY7, SNAPC2, BAG3, CAPN1, HP, DTNBP1, MRPL2, SRM, NPLOC4, PTTG1IP, NOS1, SLC27A4, PPP1R35, TRIP6, CROCC, CCDC12, YIPF3, TMC6, ZYX, GABARAP, LGALS7, TTYH2, DDRGK1, BRI3, DNPEP, TRIM63, PTRH1, RALB, RTL8C, UVRAG, PLD3, GCH1, SCO2, ADAM11, SLC19A1, ST3GAL3, ERGIC3, MRPL52, AIG1, JTB, SLC39A4, AP2S1, LMF1, FMNL3, UBTD1, S100A3, ATG101, MLYCD, SAMD14, WDR54, SLPI, RAB1B, HSPBP1, MYMX, HK1, UBXN6, GJC2, TPCN1, ORMDL3, ZNF219, CAMK2B, PEMT, AEBP1, NR1I3, TNIP1, FBXL6, TAF6L, KHK, SLC25A26, GIT1, IFT172, TTLL12, GRIN2D, UBE2O, CTSB, TSPAN4, SLC35B2, ZDHHC9, REEP6, CCDC85B, NLN, TNXB, ATP6AP1, TMEM143, APEH, GPN2, COG8, ARHGEF10L, POMGNT2, ANPEP, SCAMP4, DMWD, ARRB2, RENBP, DPYSL2, NAGPA, PI16, BORCS8, ACAP1, EIF1, WNT6, GSTA3, ACD, FBXW8, GDPD1, PSMD8, PGAM2, KIF5C, DBI, PNPO, APRT, CLTA, TUBA4A, VPS37B, ATF3, UBAC2, RNF126, PTGES2, NR2C2AP, ROMO1, FAIM2, TRMO, GPR84, LSM10, SORD, COL4A1, ANKRD13B, BAX, GNB5, ANKRD9, BAG1, TMEM120B, ABCC2, TATDN2, FSD1, EEF2, SLC11A1, NDUFA11, ENHO, NCKAP5L, ASPSCR1, WDR83OS, AGAP3, SLC39A6, NHERF2, SAP30, INAVA, PPDPF, RPP25L, PRSS36, SLC29A1, C1QBP, ENTREP3, NUDT14, BBC3, QSOX1, AVEN, TUSC1, CSRNP1, PSMB8, TAPBP, BCAS3, NCLN, SLC35F6, TREM2, EBP, EMP3, HACL2, PWWP2B, SNTA1, CSNK2B, GNPDA1, GLMP, CCDC152, SPG21, TMEM38A, SLC6A9, LCP1, ITGA5, DRAP1, THOP1, COX4I1, NCOR2, ZMAT5, PSMB5, ATP5MC1, MAP3K4, HRAS, SIAH2, PCDHGC3, WDR7, GAS2L1, CERS1, GMPR, SLC39A3, GRWD1, PLEKHJ1, TNNI2, SMDT1, MRPS12, YIF1A, FYB1, CDK4, SH3PXD2B, HES6, TMEM121, FLNB, NDUFB8, SMIM14, TRMT61A, TMEM259, BID, NAA80, UBALD1, DRC9, DEDD2, TMED1, OSER1, PPP1R16A, ZFPM1, AP5S1, SSTR5, ARHGAP44, MCRIP2, ADAM15, RNASEH2C, DHX38, SMARCB1, RHOB, CGN, NDUFB2, DDIT3, LRP10, CALCOCO1, PEX6, DHX37, SFXN3, COL18A1, NCKIPSD, MEP1A, LRRC73, ATP5MC2, NPC1, MRPL53, CIART, ZXDA, AIP, MAP3K10, NSMCE2, RND2, RUFY1, SUMF1, NYX, DDB1, PAFAH2, MIF, SEC61B, SLC8B1, TBC1D13, MYO1E, SORBS3, NDUFS5, PPP2R5B, TMEM50A, SDCBP2, TRADD, KCTD17, UROD, NUMBL, SIRT3, HYI, IRAK2, CSF1R, CTDSP1, ELOVL1, COX7A2L, ABTB2, CLN5, BOK, PLEKHH3, PAQR8, GATAD2A, LRRN4CL, RBM42, MVD, DUOXA1, EPN1, GRINA, SPPL2B, MIEN1, NTF4, GTPBP6, ALG1, MCF2L, ST3GAL4, ASL, RPS6KA4, PARP10, LOXL2, B3GALT4, PLEKHM2, EEF2K, PMEPA1, PCGF2, PARD6A, FLNA, PPP1R37, SLC15A4, VDAC2, HR, LENG9, MUL1, ABCB8, CCND3, HSPB2, MYLK2, UNC119, THAP7, MED16, SNX29, PEDS1, MOCS3, PLSCR3, TMEM115, ZDHHC18, HPS1, MAFA, LOXL1, B3GAT3, TIMM17B, PTGIS, ADPRS, HM13, MAZ, PRXL2A, SRGAP1, PRR13, TSLIG3C, ATG9B, VGF, POFUT2, HMG20B, PIP5K1C, HEBP1, PEBP1, FRRS1, CAMK2A, IGF2BP2, CIAPIN1, GAREM2, CLBA1, LRRC61, DMRTA2, ST6GALNAC6, PFKP, NUDT16L1, MTHFD1L, SNRPB, CCDC97, MEF2D, PGAP3, CSRP1, ALAS1, BLVRB, VASH2, LRRC46, LRRC14B, MRPL57, MREG, RPS11, TMEM134, SWSAP1, IL12RB1, PELP1, SPEN, AGPAT2, MAPK3, FAM110A, ARRDC1, NPDC1, FN1, SLC52A2, TAX1BP3, CCDC22, SF3B4, BHLHE40, SGTA, STX8, TESK1, MRTO4, ZBTB45, ATF6B, DPT, LONP1, FBXL15, MTFP1, NPC2, ATG9A, BOLA1, TMEM14C, FGD3, FBXO24, HIGD1A, SPTB, MAD2L2, TSPO, JUP, LLGL1, SRC, PKP1, THOC6, GNS, H3C15, PXN, LRRC71, VPS37C, TOLLIP, COQ7, STXBP1, CACFD1, GIPC2, LAMC2, NLRC3, KLC3, NPEPL1, BLOC1S4, MYL6B, CLPP, TMEM132A, OGFOD2, BBLN, MACROD1, MARCHF9, CSDC2, RPS19, RAMP3, ENDOU, HPDL, NOMO1, MRPS18A, COMMD9, IGLON5, PCYT1A, VAT1, COX8A, MAPRE3, PGLS, SSC4D, TMEM131L, TMEM205, KLHL22, ADSS1, CREG1, HGH1, BOLA2, VPS26A, SHLD1, FGFR1, NAPA, SYTL2, EMC10, LRRC47, GPR146, NXPH4, COL4A2, NECTIN1, CHD4, FASTK, TSFM, AP5B1, DUSP16, ALS2, APBB1IP, SAYSD1, CMTM5, ACOX1, H1-2, KLF2, H1-4, SEMA6C, TALDO1, CFB, QDPR, MFSD11, GFER, GSTA2, PTPA, ABHD14B, SUN2, ABHD16A, DDT, VPS11, AQP3, STX4, RASSF7, GLA, FDXR, TOP1MT, STAP2, AOC1, KRT80, MYO1D, IAH1, TREX1, CTIF, DVL2, SLC25A39, PADI2, DUOX2, YJEFN3, SEMA7A, CBARP, P4HA2, PITPNM1, FCRLB, FTL, MAP3K11, GABARAPL2, AP1B1, NME6, FBXO6, MPV17L2, PHOSPHO1, CASTOR2, VPS18, ATP6V1F, PEX19, DLGAP4, ADCK5, PGPEP1, SLC12A4, IRGQ, TBL3, ABCB6, TPP1, PCBP4, DTNB, DAND5, WDR81, SELENBP1, SNX24, PNPLA7, STARD3, ZDHHC8, ANXA5, ATP6V0D1, IP6K1, MYL12A, GPR153, KLHL30, TRIM47, CORO1B, MVK, HDAC5, KLC4, OPLAH, PRR7, LTBR, WASHC5, SEPTIN5, SMIM12, HAGH, GCAT, CNDP2, TFEB, PSEN2, CCDC194, BCKDHA, GRAP, NPR1, SLC17A5, EMILIN1, AP3D1, GADD45A, FAU, HSDL1, MMP14, BAALC, NAGK, PWP2, GIPC3, UPP2, PLEKHB2, ARHGAP45, ABCA2, YIF1B, PLCB2, WNT9A, VPS8, DTX4, PDXK, CORO7, ZMYND10, LIMS2, PRAG1, RELA, EGLN1, GIPC1, PGM1, LYSET, SSH3, NLE1, TRMT112, PDXP, MRPL38, TMEM198, ACTG2, IL1A, NPAS1, SMARCA4, AKAP13, MYDGF, NDUFA10, ATP13A2, TNFSF12, SLC27A1, SLC2A1, ABR, ACOT8, AKT2, FAM162A, GSTM1, STRA6, LRFN4, LIN37, WFDC3, MYH9, UBB, RPS19BP1, RPS16, OTUD3, BRF2, RNASEK, NFATC4, B9D2, RUSC2, TECPR1, TUFM, MYOM2, PVR, TXNL4A, ARL8A, MAP2K2, VAC14, UAP1L1, FBXO44, TCN1, SCAND1, PTMS, SIL1, PHLDB1, GET4, ZNHIT2, MFSD12, RNASE1, GDNF, AP5Z1, SYNPO2, CMTM3, INF2, TSPAN11, DDA1, UBC, FKBP8, MKNK2, VPS53, CNOT12, ACTG1, BNIP3, S1PR2, BDKRB2, PPFIA3, LARS2, HEXB, C1QTNF5, SYNGR1, RNF31, FAM89B, RPLP1, CNNM2, TMT1B, INKA1, PRRG2, THAP11, NDUFA7, FOXN3, PRTG, GYS1, NAGLU, TRAPPC5, EPPK1, PLXNA1, LITAF, PIKFYVE, COQ4, LIMD2, ZFAND2A, ACSBG1, RTN4R, ASB6, MEGF8, CCDC184, TEN1, PIN1, RAVER1, SARS2, MANBA, TLN1, TMEM268, FUCA2, BORCS5, PCDHGA1, IPO13, CYB561D2, MMP2, ANGEL1, H2AC18, PLIN4, HMGA1, ACAT2, PKIG, NT5M, CTDNEP1, TPRA1, RAPGEF1, TBC1D22A, PARK7, NDUFA8, RRAD, EBI3, DBNDD2, SLC66A1, FBXW4, GAA, SACK1H, SLC2A8, DLGAP1, INPP5A, HSD3B7, TMBIM6, CHMP1A, P2RX4, ANKRD1, DAB2, CREB5, TIGD5, TRMT1, TIGIT, RAB24, SLC25A33, DXO, DESI1, MRPS6, FLCN, SGPL1, TMBIM1, OGFR, DYNC2I2, CAPZB, LRWD1, TARBP2, MYBPC3, PITPNM2, RPLP2, MKRN1, MAF1, EIF3F, KCNAB2, GCN1, ATP6V1B2, PNKP, METTL27, CORO1C, PLA2G12A, CD63, SIDT2, ESYT1, ILRUN, VPS35L, CEBPB, PSMG4, TPGS1, EIF3G, TMEM98, NEURL2, RABAC1, TBCC, TGFB1, PSKH1, PKN1, PLEKHM1, SLC26A6, SRXN1, ADAMTS4, CLN6, ERC2, DCAF15, INAFM1, PFKL, APC2, HMOX1, METRN, DOCK9, GTPBP1, TM7SF2, NTN3, EHD1, CDPF1, CRY1, URM1, COL7A1, ELK1, CCDC124, DPCD, CSTB, RING1, TTLL1, SH3BGRL3, UBA1, ALOXE3, SSC5D, FRAT2, ASCC1, GALM, ZFYVE26, POP7, TLNRD1, PSMB10, CHAC1, TOMM40L, NME3, SEMA3B, C1QTNF6, PRUNE1, CCL8, TINAGL1, BTBD2, GSTA1, ENTPD2, NTMT1, PYGO2, CMTM7, CDK5, P4HB, FCGRT, NUDT18, TMEM158, IRAK1BP1, ANXA11, FARSA, PRDX5, MRPS24, DUSP4, TRAPPC6A, OBSL1, PLPP2, SCAMP2, MON1A, PSAP, HMCN2, DPEP1, TIMM10B, GSTA4, FRMD8, GARIN5A, G6PC3, ENPP2, AKT1S1, AGTRAP, PIGQ, TTC36, TBCB, SHISA4, R3HCC1, CNPY3, PORCN, HECTD3, ZFPL1, COMTD1, GLRX5, GSTP1, SPHK1, FAM53A, PTPRN, BIN1, DCTN2, LEPROTL1, CLPTM1, SCARB2, HINT2, SYNC, FABP4, TRIOBP, ARHGDIA, TSPAN10, TRIM62, MBD3, PDE2A, MOAP1, HMGCL, AK4, RAB31, CHCHD6, PCDHGB6, VPS25, TLE5, MAN2B1, RTL8B, SORT1, INTS5, VPS37D, CD72, KLHL21, GRTP1, B4GALT5, FAM20C, ATG10, RHBDD3, ADRM1, SLC35C1, DUOX1, CSK, PLOD3, SLC38A7, BSG, DNAL4, DPH1, PHETA1, ISG15, DIPK1B, ATP5MC3, MYO7B, NR1H2, HOXD9, UNC45B, NUCB1, TBC1D17, MLF2, BCAT2, DHCR7, SSBP4, ATP5F1E, MARK4, UBL7, LAMTOR1, TRPM4, CTSL, DNM2, EVA1B, PPP1R13L, EIF4A3, NEDD4L, ZSWIM8, AGT, SLC20A1, CENPB, TMEM37, WTIP, GFPT2, MNT, PET100, MEF2B, WSB2, TIMP4, FBRS, GNPTG, ABHD17A, CMIP, UQCRC1, COQ8B, TSC22D4, TBC1D10A, TOMM40, LYPLA2, DCTN1, UFSP1, HOMER3, DPP3, BAG6, TBKBP1, RHPN1, IP6K3, AMPD3, TSPAN17, TMEM202, BLOC1S3, MPND, RRAGC, AGPAT4, HAVCR2, FAM174C, TIMM13, GTF2H4, NDUFS2, ENDOG, SLC35E4, ATP6V1A, EFHD2, DLGAP2, ACP3, PHLDA3, RCAN1, TMEM147, EGLN2, LGALS3BP, BCL10, PRKAR1B, AZIN2, RTN2, ALDH16A1, TBC1D2, SLC48A1, PLEKHO2, TMEM151A, MIB2, RRP9, AACS, MRPL14, NDUFAF3, MAP1LC3A, NDUFAF8, ARHGAP24, FPGS, TNS2, RAB4B, ADPRH, RNF185, JOSD2, PSMG3, STMN4, CTNS, AVPI1, GRN, MFGE8, NDUFV1, PSMD2, HIGD2A, SPSB3, PIP4K2C, YPEL3, DNAJC30, CMC1, ATP6V1C1, NKAIN1, UBE2G2, INSL6, ATP5F1D, RHOC, CCL17, TMEM38B, PRKCSH, PLPP7, COQ10A, CDKN2A, LRRC14, CTSK, GTPBP3, MXRA7, KRT8, RPS6KA1, MRPS34, ORAI2, MED28, LEMD2, SLC25A10, GCHFR, ACY1, ALKBH7, RXRB, NKIRAS2, FGFBP1, C1QTNF1, CTNNB1, ATP8B3, SLC25A34, MARCHF10, WDR27, PELI3, DAPK3, RGL2, CC2D1A, WDR89, HPS6, AP2A1, BORCS6, NEURL3, PDGFB, PSD, WBP2, NUBP2, PPP1R14B, SERF2, GET3, ESRRA, VEGFB, SORCS2, SNX15, RTF2, RNPEP, LRRC27, TPI1, RNF157, PDZK1IP1, ERCC1, GOT2, ATP6V1G1, TRIB3, SLC41A3, MVB12A, CCDC183, DNAJB12, TMEM53, CTSA, ACTN1, SCAMP3, SPIB, PPP1R3E, ALDOA, R3HDM4, CYB5R5, DYNC1H1, TFPT, FKBP2, SLCO4A1, PPP1R15A, PDE1B, COA3, LZTS2, IPO4, ZC3H3, ACSF3, NFKB2, ITM2C, MPEG1, TOMM6, HSD17B14, SLC5A6, MSTO1, CAPG, GPR137B, RAB4A, HS1BP3, DYRK1B, RAB3GAP2, WDR62, SLC11A2, CUTC, RGL3, VMA12, SH3TC1, UBR4, PTOV1, LGALS3, SNX30, CD82, CHCHD2, DYRK3, RBM38, CUEDC2, SLC33A2, RPL37A, NFKBIL1, EEF1AKMT4, PPFIBP2, SRPX2, ERF, NOS2, HYAL1, SERP2, ZNRF1, STUB1, ZNF496, MCRIP1, RHOG, PTGDS, ATG4D, PGAM1, TCIRG1, ETS2, CHPF, ZC3H12A, ABHD4, TEX261, GSTA5, CUL7, SCARB1, KLHDC3, HSD17B4, RCE1, ATP6V1D, ITGB1BP1, HEXA, CTXN1, RAB20, MPG, RTL8A, ERI3, ACADS, TEX264, FBXW9, BSN, SBK1, ATP5ME, PYCR2, PSMD4, RPUSD3, CNTNAP1, INTS1, XYLB, CLIP3, FEZ1, UPP1, ARPC4, MTCL2, SIPA1L3, PLTP, NCDN, ITGA7, GGA2, NDUFA13, TOM1, MAP1LC3B, ELMO1, TBC1D10B, DNAJC13, NOL6, CYSTM1, ARMC5, IRF2BP1, GP1BB, CYP11A1, ABHD8, TMEM109, IER3, MCRS1, PSMB3, ZFHX3, NBL1, RPL28, MARCKSL1, THEM6, SGCA, PLIN2, SLC2A6, CUTA, NFKBIB, SYS1, FUCA1, RNF19B, IGFBP6, MED25, RNPEPL1, HGS, PDLIM7, EML3, LAMP1, FANCE, PIEZO1, COL5A3, TIMM22, IL3RA, PLBD2, SLC25A1, WHAMM, MRGPRF, RITA1, ATP13A1, RELL2, PLET1, TRAPPC2L, TRNP1, OSBPL5, ACTR1B, DMAC2, COPRS, DPYSL3, CDC34, RUSC1, CAMP, FAM219A, TMEM140, SOD2, PYCR3, STK11IP, TOR2A, FAM234A, MAPK8IP1, CALR, IER5L, NUBP1, SLC25A29, CLN8, CDC42EP5, CARHSP1, HTRA3, VPS51, TANGO6, TAF1C, DUSP3, SH2B2, ABCC4, NUDT8, TENM4, ELOB, FNIP2, TCN2, CXCL16, RUVBL2, SQSTM1, RUNDC3A, CRACR2B, ADI1, KLHL36, PINK1, N4BP3, ZMYND15, UCP2, PIK3R5, LTA4H, GRIK5, CEBPA, TECTA, MVP, GALK1, AHCYL2, ZMIZ2, ARSA, RPL36, ATP6V1E1, TRIM29, OXLD1, OAZ1, NFIL3, DUS3L, SLC35H1, FBXO32, GNB2, ATP8A2, RASL12, SLC25A44, CTSZ, IL17RC, PRPF6, SCAP, UBE2V1, DUSP28, GPC1, PSENEN, RMND5B, SLC16A10, CAP1, MOSPD3, CCL5, ORAI3, GTF3C1, SNX11, PSMB4, MAOA, RHOQ, FKBP1A, PIK3C3, FDPS, ISYNA1, DAAM1, ACAP3, IFI30, SMYD3, ESD, KDM4B, VPS33A, DHCR24, FBXO2, WDTC1, FLII, EIF6, STEAP3, ARF5, THAP3, DBP, BYSL, CNBD2, ATP6V0B, DNAJB2, PDCD2L, RNH1, CIB1, RNF166, PDK2, MLANA, PGP, DPP7, RAB43, NECAP2, GBA1, SHKBP1, SPSB2, FGF21, CDC42EP2, C12orf57, H4C9, KIF21B, PUF60, RPS13, TMEM101, DDX24, RAD9A, SAMD1, TMEM219, RORC, TXNRD3, MUS81, SPSB1, TMEM160, PKM, REX1BD, CPT1A, UQCC2, EIF1B, BAD, PPT2, ITPR3, ATG7, MYPOP, SYN1, VSIG10L, ADAMTS7, ANAPC11, MGAT1, RRP7A, MYO7A, TRIR, EML2, FIS1, OIT3, TTYH3, XPNPEP1, SLC61A1, SAC3D1, RPS23, SLC39A11, NR2F6, NAV1, MRPL54, RIPOR1, DTX2, ARMC6, POLR2E, POLR2F, AKT1, CBR1, RPS9, IMP3, DOHH, TIMM50, OGDHL, NIPAL3, PCBP1, MICU1, H2AC25, SGSM3, SH3BP2, TMEM192, DOK1, COX5A, PALM, HDAC11, MAFF, CHRNB1, ADAT3, LRPPRC, ITGB5, PIANP, GRHPR, SCAF1, HSCB, SLC66A2, TDRP, CDIPT, ZFHX2, ADAMTSL5, ARHGEF1, AP1M1, RPS6KC1, FLOT1, GEMIN7, AMDHD2, METRNL, BFSP1, PEPD, DNM1, RNF123, PIH1D1, RAB11FIP5, GYG1, SLC46A1, AHNAK2, NDUFB9, SND1, JUND, CCDC86, MCAT, DPM3, EIF4EBP2, DCXR, AAMP, RASGEF1B, UBD, CD68, ST6GALNAC4, BDH2, RBCK1, ABTB1, SMCO4, CIC, CACNB3, ATP1A3, PPARD, UFC1, GPATCH3, PDPN, FDX2, MFSD1, BST2, TGFB1I1, PARVB, UBE2M, FASN, CDC42EP4, ATF5, SNX8, TMEM150A, MGAT4B, RPS14, ZBTB22, MYBBP1A, LURAP1, TOM1L2, EXOSC4, TSEN34, FBXL8, FMC1, MAP1S, FAAP20, TECR, SMIM20, ACOD1, TMEM120A, PGD, NOP53, RPS6KA2, MMP10, SF3A2, THAP4, LETM1, S100A6, COPE, USP5, TMEM238, SYMPK, YRDC, USP50, SLC37A4, BCL7C, CTTNBP2NL, CDKN1A, LRFN3, ENO2, PHF1, MEIS3, EXOSC5, APH1A, OLFM1, RETREG2, PLPPR2, MRPL43, CDC42EP1, NAPRT, RBM19, CD320, ELOF1, MGRN1, H2AJ, NEU1, PHC2, HK2, CLCN7, RAB34, CDK18, H4C8, TIMM10, RELB, GSTO2, NBAS, AUP1, ATP6V0A1, GBE1, SREBF1, MGAM, CD300A, LAPTM4B, KLF16, TPRG1L, GPR35, ATG2A, SHF, FCHSD1, PRMT2, MTCH1, VRK3, VWF, KDELR1, AIF1L, FNDC10, PCSK4, SYTL1, ACOT7, SART1, NUDT22, ORAI1, XDH, LAMTOR4, IGSF8, RPL8, PPP2R1A, APBA3, DDX54, DCTN3, RAB5IF, TMEM256, FOXS1, SLC16A13, ABLIM2, SIVA1, B4GALT2, CHTF8, PKDCC, ANTKMT, ATP6V0E1, CTDP1, SRD5A3, PHF5A, TMEM222, CNPPD1, TMEM203, OGDH, MYO6, ANAPC2, VASP, PUS1, YDJC, CAD, MMP3, MRPL10, TEC, COMMD5, WASHC1, GABARAPL1, TSR3, DYM, SAT1, COMMD4, GPR137, ACOT13, NECTIN2, OTUB1, MANBAL, WRAP73, MAMDC2, DGAT2, CCN2, TAGLN2, CARD19, ITGB2, DDAH2, IFT27, MAPK7, GUSB, PACS2, TMEM179, MCOLN1, CRLF2, ZDHHC12, AP2B1, SELENOM, LVRN, CDH13, GALC, TYMP, PLB1, SIRT2, DBN1, SPNS1, MROH1, LRP1, EIF4EBP1, ATG13, FAAP100, PTP4A3, PLEC, FLNC, EPM2A, PIAS4, NISCH, USF2, RFNG, CDK2AP2, CTSD, ARL2, GLIPR1, IL34, AAR2, PELO, FBXL19, EZR, B4GALT7, PNPLA2, ANK2, PCID2, VPS13C, DIAPH1, MORC4, BATF3, SYNGR2, SDSL, CD300LB, SLC25A38, IQGAP1, NOP9, LARP6, FZD2, GPX4, CYTH2, CTSW, SDF2L1, GGA1, CAMK2N2, GALE, NDUFS7, MMP11, ATP6V0E2, ANKMY1, TBC1D25, TMEM208, SPIRE1, ARHGAP22, ATOX1, NEO1, LCMT2, GSTO1, ABI3, ABHD14A, TMUB1, SPHK2, F8A1, IFT43, SHISA5, NIBAN2, SF3B5, HSD11B1, POLR2A, SLC38A12, ANKS1A, TNFRSF9, TBCD, DGKZ, PBX4, DHX34, ASS1, FAM221B, DNPH1, MRPL34, ITGB3, SLC6A8, HPCAL1, ABHD12, FOXP4, EMC6, TEAD2, ZDHHC4, TRABD, CARD14

Column: PTR-40-6154-s001.xlsx-Sheet1-Unnamed_25
Genes (1945): TCEA2, KRT13, BUB1B, MTX3, CDCA8, WDR38, LBH, KDM6A, VILL, IRS1, TRIL, GATA2, SLC3A1, CYP27B1, AP1S3, SLC18A2, GLI1, PDZD8, BBX, TMX4, MED14, ARID4A, BCL11B, AGO3, AOC2, MCM8, NAPB, REXO5, AQP5, COL6A5, SORCS1, DCHS2, PDE4B, GNG3, EPHA2, INKA2, CENATAC, BRME1, SAP25, E2F7, ARHGAP19, DMKN, HIPK4, HOXA5, JAG2, GBGT1, GPR17, EOGT, BARD1, PTPN4, VWA1, MID1, CNTF, ELMO3, LIME1, TBL1XR1, HECTD2, NRM, JRKL, S1PR3, SPRED1, NIBAN1, CCDC39, UBN2, TRABD2B, CWF19L2, RCCD1, IREB2, GBP7, MID2, SRSF11, PRP4K, MASP2, AFF3, CCDC138, IL6, CCDC15, RAB27A, ZFP57, ANLN, GPR39, TINCR, NSL1, ANKLE1, RAB30, GABPA, SGO1, SEC16B, SESN1, SLIT2, MT-ND4, BRWD3, HELLS, PIWIL2, APOB, CNOT6, ZC2HC1A, BNC1, HCFC2, EFNB3, RGS2, PRR22, TMEM165, DBF4, F5, TK1, PROX2, CLCF1, PLEKHN1, NCAPG2, SEPTIN6, ZMAT1, TM6SF2, AGBL3, MKI67, GJB5, S100G, PTBP3, MFAP5, SVEP1, NUDCD1, RBM41, HDX, TCEANC, SYN3, GJA1, GPR68, NR2F1, PVRIG, IP6K2, LCAT, MAP3K5, CERCAM, OSGEPL1, TCAIM, NXPE4, DLGAP5, NHS, DDHD1, HAS1, FAM151B, MEX3B, TRMT13, ARL14EPL, CKAP2, DNAI4, ARMCX5, LRRIQ3, RBM39, IKZF5, ATP11C, TCEA3, IL1RN, ATP6V1G2, YOD1, SLBP, PDE3B, ADH7, OTUD4, CRIP1, PNN, PPP1R3B, RAD51B, TRIM23, TBC1D8B, SNRNP48, MARS2, CCDC141, DRP2, MYBL2, TBX6, RAP2B, PTGS2, PTPN13, GMFB, FRK, FAM107A, CELF3, HYLS1, TMEM64, LGALS4, CARD6, CGGBP1, TMX3, DNM3, SKA3, LMBRD2, AKNAD1, LY6D, DNAJC28, CD53, ZFHX4, GSTT1, CENPN, NFIB, CNEP1R1, DNA2, TASOR2, TAF4, FBXO48, CYP39A1, CCL20, RBM15, DNM1L, BBS12, CKAP2L, SYT12, FAM221A, RANBP3L, FHL1, CALCRL, LSM3, NEK7, RSBN1, ELAVL2, SH3BGRL, RP2, PER2, EFCAB8, IL18BP, FBXO5, FUNDC1, GASK1B, GIN1, RTL10, CASP12, CHN2, CGAS, BTBD8, MAPDA, EXOSC8, MTURN, MAP3K2, ANAPC10, NOL4L, NUAK2, FST, UPF3B, CRELD1, ESCO2, CDCA5, GRIA1, THBD, NFIA, ABCB11, NDC80, CD34, LGALS2, PLA2G7, NOTCH1, MAF, THSD1, PPP1CB, ITGA11, FANCI, CDK1, ABLIM1, CLEC2D, UVSSA, KLHDC8B, MIER3, FAT4, CACNA1C, GLDC, TFPI, GDPD2, NCAPD2, PRICKLE2, IGF2, IMPACT, OSTN, CENPL, PURA, MYSM1, XIAP, MAB21L1, TMED7, TENT5A, SLC8A3, CENPU, CFAP46, ATP6V0A4, EDNRA, MBNL2, DQX1, PRR33, RBM4, PNISR, BST1, ALKBH8, FMN1, MAP2K6, C1GALT1, ARHGAP5, NDC1, SLC4A7, ASGR1, FLT3LG, PABIR2, FGF7, KRT19, NANOG, FOXM1, NEK2, IL1RAP, TRIM71, AQP1, ZFP82, CASP1, MYNN, FGFR2, ETNK1, PKP4, KIF22, ZRANB3, CLCN1, NEB, FKBP7, CYP1B1, FPGT, FOXC1, NREP, CDC73, SLC25A40, RTEL1, CFAP100, B3GAT2, MSL2, PPAT, DNHD1, ZBED6, KLK6, RAET1E, HDGFL3, SMIM15, PLEKHA4, DBT, PAPOLB, PRPF39, KIF18B, KLHL7, BIRC2, CRIP2, PDGFRA, HASPIN, MYO9A, LMNB1, ECSCR, ERMP1, PLAU, REV3L, LANCL3, BUB1, IMPG2, SP4, HFE, DNASE1L2, ARID4B, HERC3, CDC50A, MEX3A, SPON2, STRN3, SELENOI, CCL25, CFAP69, AXDND1, CCR1, YTHDF3, PRELP, AQP11, PROKR1, PDIK1L, CALML4, CHIC1, WNT10B, ALPL, MRPL32, SLC12A2, PHYHIPL, CDC37L1, NFAT5, SLC33A1, CMC4, PELI1, GATA6, MSS51, CNGA2, PTPN22, KLHL10, TCF7L2, SKA2, OSTC, NABP1, HGF, GUF1, SOWAHC, MBLAC2, CWC22, STIL, SCARA5, DDIAS, CENPI, PRDM10, CNTD1, NKTR, SFRP2, NADK2, ALDOC, CDSN, CAPS2, PRPF38B, WSB1, RASGRP3, ABRAXAS1, BRCA1, EPAS1, ATL3, PKD2, MTMR12, KLF3, SRSF10, CXCL12, TMEM209, VCAN, SERPINI1, SLC35B3, CTNNAL1, AMN1, RASSF4, TRAIP, SPRY4, CCNL1, TSPYL4, ATOH8, LPAR6, RFX5, PHEX, MTO1, LENG8, GCNT4, ECT2, COL27A1, STEAP2, MROH2A, TROAP, CDC27, SAMD12, SLC30A7, UBE2V2, PCDHB7, NOTCH3, BRCA2, GNPNAT1, NTRK3, PLAG1, RBAK, PBK, GINS3, PRKAA1, TRDMT1, PCDHB16, AHR, AKAP5, AK5, CLDN12, TACC3, PDK4, CDC25C, RNASE10, FLRT2, TMEM62, PCDHGA8, EDIL3, ARL4D, EFCAB3, RBM26, SIX4, EPB41L4B, CCDC34, FGFR3, RAD54B, SAMD5, NR1D2, MT-ND3, GPR162, ATRX, ADAM22, CROCC2, EBF3, ADAMTS5, CCDC167, LCA5, KHNYN, PWWP2A, KIRREL3, TLR1, CFAP97, FKBP3, RPGR, CEP55, MIS12, ZSWIM6, ADAMTS15, ERICH3, GGT6, XPO4, SPRY2, FANCM, RGS4, DKC1, MCM5, MTF2, RANBP6, FKBP14, INTS2, RASL11A, RBBP8, APOE, TANK, RGS11, MMS22L, ASB4, SV2A, FOS, FHL2, PDE5A, RTKN2, FZD4, PGM2L1, RCN2, CEP192, FILIP1L, PURG, ZFP36L2, ZFP14, TAPT1, ZBTB9, RAB11FIP2, CDR2, ATP5IF1, GPD1, HAUS6, TGFBR3L, PGAP1, MSI2, AHCYL1, SMC2, FAM135B, CFAP251, HDC, CCNE2, H2BC9, CLDN19, RASL11B, ODC1, SAMTOR, CFAP210, DDO, HMGCS2, MT-ATP6, SLC25A36, ITGB3BP, FMR1, MICU3, SPOPL, MED13L, C4A, ATAD2B, TTK, TRIM6, CCND1, RNF150, THOC2, EID3, DCLRE1B, ARRDC4, RNF141, STC1, ORC4, CCNC, MLH3, CARNS1, ZMYM5, MTERF2, RASSF2, DPY19L4, HEPH, C1GALT1C1, ZDHHC2, DYNLT3, PYGO1, SFMBT2, CCNT2, DHRS3, AURKB, NEIL3, KLF12, GPRIN3, SEPTIN10, FANCD2, DCK, RYBP, NRIP1, KRABD3, UPK3B, CHST3, LGALSL, NAA30, TRO, ZGRF1, DEPTOR, SLX4IP, SPATA33, SGPP1, GXYLT1, ADCY1, PYGM, GPR173, PLA2G4B, RNF207, ZKSCAN3, SLC22A2, ARHGAP26, ZBTB37, ELMOD2, SERPINC1, NNAT, LCA5L, ARHGAP4, ATP10A, CLCN2, CEP72, TFB1M, CDC20, AMIGO1, FIGNL1, CCDC77, CEP152, TRPM6, ARHGEF15, MEIOB, MTX2, MYO1A, TIMP3, UNC13C, TMEM245, TOP2B, HMGN2, CLCN3, MAD2L1, CAV1, ABCA4, HLTF, SCN7A, MT-ATP8, RRM2, HMGB3, CBFB, ARHGAP33, SLC1A3, ZC3H7A, FAM156A, ZBTB49, MOSPD2, ZKSCAN8, PPP4R3A, DENND2D, CEPT1, RPA2, G2E3, FAM228B, NR3C1, EPM2AIP1, CLU, YTHDC2, PCDHGC5, DIPK1C, OXR1, PTGFR, TENT4B, BCL2L15, SRSF1, TRIM59, OGT, OGN, RNF168, CDH11, SOCS6, AASDH, FANCL, CD80, ZBTB33, CATIP, MAMDC4, CLDN2, STON2, REXO2, ESPL1, ACRBP, PPIP5K2, TGFB2, KBTBD8, ZC3HAV1L, ETV1, TM4SF1, RNF32, LRRC39, OVGP1, MOB3C, CASP8AP2, MMRN2, MRPL42, CD93, SOS2, JAG1, ZBTB4, DCLRE1A, PIGA, TIPE1, ZMYM2, OMD, HAS2, NXT2, LYPLA1, CDKL5, KIF23, VMP1, ADAM12, CCNB1, SPON1, USP1, LRRC4C, PHLPP2, PRSS16, EMSY, HNRNPH3, DTL, RBM5, DOCK4, ZDHHC17, PNPT1, PLOD2, TBX15, GAS2, PRR11, PDCD4, NPR3, SPATA20, ASF1B, TUT4, RSBN1L, DOK2, TMTC3, ZRANB2, AP3B2, ALPK1, FAM13C, RAPGEF6, SLC71A2, ADAMTS9, KIF5A, PHLDB2, KRCC1, HACD4, SCN2A, ZBTB6, MFSD2B, NBEAL1, PGBD1, PRRG1, AP5M1, SNAPC3, CENPP, DNAH17, ZNF260, SLC43A1, KDM7A, PSRC1, ECE2, LDB3, RSPRY1, WNT2B, GPR135, CEP295, FSBP, SOCS5, RNFT2, KLHL28, CXCL17, TOPBP1, SYNGR4, IL1R1, EGR1, KLHL9, UPRT, CARMIL2, CKLF, TBC1D32, FMOD, ASPM, PKNOX2, ID4, SPIN4, RAPGEF5, KHDC4, TMEM255A, STYK1, XRCC2, CCDC62, SLC35G2, PWWP3B, NUF2, RTTN, NPNT, ARL13B, RIPPLY1, CYP4B1, EGR3, GLS, GDPD3, SRSF7, NECAB3, PLSCR2, FBXL5, ENC1, FERMT3, NGF, ERCC6L, NOG, METTL4, RBM25, RBP2, CPEB3, ABCA9, CATSPER2, HMGXB4, LCORL, MBNL1, RAD51C, FHIP1A, NASP, LNX1, SNAPC1, PTX3, RND3, GLIS3, ADGRL2, HNRNPH1, CENPQ, BAHCC1, HJURP, SNED1, DND1, PTTG1, TOB1, PTGER1, TMEM86B, MAML2, RAB28, ZCCHC7, RRM1, TMOD1, PSD4, CDC7, PAPOLG, TASOR, SELENOT, ISM1, CNGB1, NEK4, CPA1, FOXN2, CENPW, SAMD9L, TET2, ALG6, CEMIP, ZKSCAN7, ANKRD23, XPO1, TBX18, HMGB2, LGR4, TIMM21, ZSCAN30, RSRC2, NSUN3, PYROXD2, INHBA, DCAF17, F8, MBTPS2, PEG10, LCTL, PIK3C2A, COL8A1, TMED5, NEMP1, RECK, TRUB1, BAG4, METTL15, RTL5, PSIP1, GPC3, TAF9B, CNTRL, NWD1, GFRA2, VCAM1, TICRR, WT1, PDGFC, DDB2, SPATA24, MYLIP, MRNIP, WDR72, ZC3H6, SLC36A2, MEX3C, GABRE, SCN10A, BRCC3, FAM199X, ARSJ, LUC7L2, SEMA3C, ACER3, ERBIN, COL12A1, TAF1D, PCMTD2, NUAK1, CDKN3, CCL28, IL13RA2, CHMP4C, SACK1D, N4BP2L2, ZNF292, NPY4R, UBE2C, ANKRD55, PTPRF, PRKCG, NAV3, DLX2, ARHGAP20, MAP4K3, SERINC5, AMD1, YIPF6, IVNS1ABP, ZFX, PDGFRL, UGT1A1, PRIM2, XKR6, MARK1, CC2D2A, SLC38A9, IFI44, CREB1, LRRC17, UBXN2B, MYLK, MT-ND5, TNFRSF25, TARDBP, CCDC82, ZFP37, GK, CHEK1, TNFSF13, INPP1, TLE2, MTMR7, GREM1, HEY1, IZUMO4, KIF20A, TTYH1, MDM4, TUBE1, KIF2C, EDA2R, CPD, COL28A1, PPP1R3C, KPNA2, PMS2, CELF5, LTO1, SLC16A6, SLC2A13, KLHL23, CCNL2, METAP1D, DIAPH3, RNF2, DR1, QKI, CLOCK, PLA2G4C, ENPP3, HOXA6, PDE1A, LRRC40, ORC3, TPX2, HMGN5, TBC1D31, PDE1C, PAXBP1, IGF1, GTSE1, ARHGAP18, TTC32, DEPDC1B, ZHX1, CATSPERD, KIF11, CHST15, BCLAF1, LNPEP, ZC3H11A, CLDN15, ZCCHC3, PLEKHG4, UHRF1, ABCG4, FAM169A, TERF1, BRAF, MX1, CCN4, MEGF9, CCDC74A, KANTR, SHOC2, USP49, CCNT1, MT-ND4L, MASTL, CFAP161, ZBTB18, FAM227A, PLSCR4, KNL1, NR2F6, CEP112, KRT15, ZDHHC13, MOB1B, AKAP11, ARMCX4, DSEL, LRCH2, RIF1, JPT2, ROCK2, PLAC1, SULT1A1, SACS, POU2AF3, CYP11B1, C1D, SPRY1, CPSF6, CHTF18, ARMC2, POLQ, MOSMO, TEX9, NET1, SPC25, COL4A6, OLR1, RASAL2, KIF4A, CEP85L, PRIM1, CENPK, SHROOM3, HNRNPR, NCAPG, ETFBKMT, SLC46A3, PMS1, TAGAP, SLC23A2, PEG3, CCDC14, CPLANE2, MIS18BP1, ZNF445, SH2D5, CDK2, CDO1, HAT1, BTBD6, MIS18A, PIGF, TRIM39, ANKRD26, ACKR3, CCDC169, CTH, SOX9, TNFAIP6, NIBAN3, PRR18, CTBS, BCLAF3, MNS1, ERRFI1, LRRC55, ECM2, PFAS, PRX, RAD51, ZBTB1, KRT83, RUBCNL, MITD1, CDCA2, FAS, COMP, ZBTB41, ZFP62, ELL2, LACC1, SLC15A3, ALDH1L2, AUNIP, CBX3, COL4A5, BRICD5, PKIA, LRRCC1, ATP1B2, PFKFB1, POLE2, PFDN4, LNPK, NPFF, SPDL1, CXXC4, RNF139, ROR1, TCF19, ALDH1A1, ARHGAP21, ASPN, SHPRH, ARHGEF6, MAP3K14, NAT2, KATNBL1, KLK10, ARHGAP11A, ZFP36, INCENP, CENPH, HAUS3, MED21, NHSL1, TMEM87A, RGS8, KATNAL2, TNMD, NSD2, ARL5A, NUP153, DTWD1, SMARCA1, SLC38A2, PER3, SRSF3, ESR2, SAXO6, DISP2, CASD1, MT-ND6, CAMK1D, GAB3, RAD18, SENP8, NCAPD3, PHC3, SOCS4, PANK3, ADAMTS1, POLK, TMEM168, CSPP1, SPPL2A, MCM4, HOXD4, VDR, ABHD3, RBMS1, ERI2, GPER1, CDHR1, CLIP4, YY2, PALM3, EGR2, RECQL4, STEAP4, CCSAP, IL6ST, MEDAG, FCHSD2, YPEL4, EFR3B, CD24, THBS1, PTBP2, PRDM9, TMEM170A, ISOC1, ETV5, LZTFL1, SPRED3, QTRT2, FAM185A, ABI3BP, LRIF1, SPDYA, SLC8A1, PARPBP, CAPRIN2, PDCL, PLEKHH2, CENPE, CDKN1B, ALDH6A1, MAB21L3, MIGA1, SOCS2, RMI2, MUC2, ZWILCH, FGF23, IFITM1, TSGA10, LURAP1L, TMEM161B, EBF1, HSF2BP, GPR85, DSE, IL36R, IFT80, BIVM, ABCB7, TYMS, FXYD3, GINS1, PDCD10, SLC25A27, PLPP3, HES1, NUFIP2, TBC1D8, ME3, HACE1, P4HA3, PIMREG, S100A7A, STMN1, ALG13, HPX, HOXD3, NEGR1, ITIH2, ODF2L, RAC3, KRT5, PPP3CA, ALCAM, NANOS1, PNMA1, CHD9, CEP70, CDNF, ABCA1, CDCA7, NEMP2, ZKSCAN2, CNTLN, NSD1, THRB, N4BP2, H3C14, GJA5, FNDC1, CPT1B, ADNP, POLE, PIF1, RACGAP1, PCLAF, HIC2, WDHD1, TRIM2, EREG, LAMB3, DOP1A, KIF18A, SETBP1, BRD8, DSCC1, FZD5, VGLL3, SFXN2, GSAP, ID2, PPL, ANKRD28, CARF, CLSPN, MMP17, ZEB2, SH3RF2, RBPJ, TAF5, CCP110, ORC6, SYNE4, NPM2, NCOA2, ZCCHC18, CACNA1G, USP45, MAP3K15, SMC4, CEMIP2, NAALADL1, JAK2, HOXA3, SERPING1, ADCY3, KCNAB1, NRG1, DONSON, EFNB1, SKP2, BET1, TTBK2, RWDD3, ADH1A, KLF9, ARGLU1, SPATA1, CPAP, IL36G, AVIL, ETFRF1, MT-ND1, SHCBP1, THPO, ZNF431, AWAT2, SLC38A4, PRODH, ZDHHC20, MGP, PHIP, EFNA2, PALB2, KNSTRN, SEPTIN4, MAPK8, BIRC5, RTL1, DDX11, P2RX3, TBC1D4, SLTM, MTFR2, HSPA1L, SECISBP2L, ARHGEF9, OPN1SW, GAS2L3, PHF19, BORA, CCNB2, GALNT15, MEIS1, CYP51A1, SKIDA1, SLC35A3, ATAD2, PLCXD1, AMOTL2, ONECUT2, RADX, GBP4, ALOX5AP, SPAAR, CNOT6L, CCDC148, HTRA4, GDA, SWT1, ICE2, PRICKLE1, PLK1, TFDP1, HMGB1, H3-5, CTSO, NOD1, WNT5A, ZDHHC21, NEU3, PIGW, SEPTIN7, SLC15A2, VAMP1, PIDD1, PIGN, SIMC1, AMIGO2, TMEM243, PRKCI, SLC71A1, DLX1, FAM229B, CRISPLD2, PDP1, TRAF3IP3, GNPDA2, PRKAG3, CCL11, TMEM184A, BMI1, GRPR, SREK1, NHSL2, UBE3A, GREM2, GEN1, PHF20L1, KRIT1, S100A10, PLCXD2, USPL1, TNRC6A, CCDC18, ORC1, SPAG5, LRR1, TSC22D2, CAVIN2, MYBL1, RBM4B, DRAXIN, ASAH2, ARL6IP6, EFHC1, TSPAN32, CCAR1, DMXL1, DEPDC1, NUP155, CENPA, KIFC1, CSF1, MANEA, SUV39H2, TMEM170B, PIGG, TAFA5, LRRC75B, POLA1, HOXC13, FAM124A, LFNG, ZBTB26, NUP210L, TEX30, ADAM23, ZIK1, CBX5, WFDC12, MBD4, ITGAE, APOBEC1, TMEM69, CCDC17, SNCG, LETM2, ADGRE5, ZFPM2, RGS5, CYFIP2, ANKRD10, POU2F1, DUSP6, DZIP3, OAZ3, MAP2, PPM1K, CYP46A1, SLC7A3, LPAR4, ANKRD44, PLCB1, CIP2A, ZC3H12B, MSANTD1, KIF14, KCNRG, PCDHB13, SUCO, CASP2, CLK1, PTAR1, DMTF1, PRC1, EFNA5, FAM107B, EXO1, RSRP1, MARCKS, GCFC2, LRP2BP, HUS1, TLR6, ADGB, DENND10, DACH2, ZCCHC4, MZT1, TTC9C, CENPF, PARM1, HMMR, GRHL2, MAPK12, RHOBTB3, TIA1, MAGI3, QTGAL, WAC, MCM10, NRBP2, BBOF1, SYCP1, FNDC7, MGAT2, ANGPT4, INO80D, CKS2, PPIH, RESF1, MYCBP, CHM, ACADSB, EHF, TNFRSF4, BDP1, SLC5A9, SFXN4, TXNIP, MND1, ARRDC3, EME1, GSTCD, CBLN3, VEPH1, FAM135A, E2F8, FCHO2, ANO1, BCDIN3D, CAV2, ARNT2, GLP2R, BEND4, PFN2, SCAI, RFC4, BPNT2, PTGER4, LSMEM2, CTDSPL2, RFX3, AMT, ARHGEF39, PCDHB11, PDSS1, PID1, RBMX, ZFC3H1, PSD3, UGGT2, SEMA3G, HYCC2, PAX8, KBTBD7, CSE1L, SSR3, SP3, SMAD9, STXBP3, SLC12A5, CDK14, ZMYM1, CD2AP, E2F5, SPAG1, RPS6KA5, IL15RA, RO60, LCLAT1, SLC16A4, SENP7, STC2, DCP2, TMEM68, TMCC3, KIF15, PPP4R3B, ENOX1, SPACA6, PDS5A, ZBED4, MARCHF7, VEZT, MFSD6, MGA, PRKAR2B, BMPR2, MTCP1, FAM193B, WDR5B, CD38, CHPT1, VPS37A, WNK3, IL18RAP, SKA1, MIOS, TLR3, TRIP13, AGER, PROB1, POLH, CENPC, FAM76B, UNKL, TMEM132B, STEAP1, SELENOP, SUMO2, IQANK1, GPR88, ABHD18, EIF5A2, TAF9, NOVA2, ARHGAP32, MAGOHB, SOX11, CYP2S1, GMNN, MIER1, ADRA1D, STAR, FBXO11, HYKK, FANCA, XRCC3, NFATC2, DHRS9, DRC8, CAPNS2, IKZF2, MPHOSPH9, EGF, CFP, BCL6, POLN, ASPA, NCAPH, SHROOM4, RINL, TRPS1, NXF3, KLF5, TAB2, DACT1, CCNG1, EPHA4, DMAC2L, RAI1, PDS5B, SOX5, CDC45, BSCL2, RFX7, AFAP1L1, FAR1, C2CD5, PCDHB14, SEPTIN1, TRIB2, PCDH18, MTM1, RPS6KA3, LIN9, TRAPPC2, DGKI, PRIMPOL, ID3, ATAD5, AP1S2, GLCCI1, MYEF2, FGF2, MET, ANKRD16, BCL2, ARL5B, TEKT2, CDON, MSH5, CFLAR, ANGPTL4, TIRAP, SUSD2, PAK3, RAD54L, KCNN3, KIF24, SH3TC2, AURKA, HOXB3, PTN, RBL1, SAPCD2, HOXA2, GNG8, CACYBP, SESN3, LEKR1, RAD51AP1, NUP160, EFCAB11, PERM1, CPEB2, VPS54, TMEM191C, TLE4, TTC14, FANCB, CEP135, ERCC6L2, CCNF, TRMU, MAP9, SEPTIN11, DCLRE1C, GRK5, FUBP1, BRIP1, DCLK2, PCDH19, ZMYM6, PHF6, RAB40B, CCNA2, FZD1, RAD9B, RGS16, RNF138, BMAL2, STYX, TTC39B, PTCH1, DGKE, ADAM10, FAR2, PAN3, PASK, PCDHB10, GK5, DENND1B, OSMR, KLHL33, CDCA3, MECOM, BMF, ZUP1, PCDHB8, ADAMTS6, SPC24, DEK, GPC6, KLHL15, BICC1, SPARCL1, STARD13, CLK4, INTS6L, ANK1, TSLP, STX16, RYR1, S1PR1, SPP1, TNFSF9, TBP, CD46, ACVR2A, PIGP, CYP7B1, NR1D1, IGIP, ADAMTS12, CCDC88A, CEP57L1, MXD3, PPARGC1A, EIF4A2, DLK1, OSR1, EMP1, SLC9A5, STARD10, OIP5, COX20, ATG16L2, AOC3, EML5, TOP2A, KIF20B, GFI1B, HSPA12A, SEC31B, ZBTB11, STX1B, TTLL4, PREX2, TNFRSF18, AOX1, LYSMD3, NR4A1, PI15, GLRX, CENPM, TM6SF1, SORBS2, CDK8, DDX60, NUP37, HAUS1, KRT7, TUG1, SNAI2, LUC7L3, WDR76, ZNF148, CREBZF, ITGA1, XK, MT-ND2, SASS6, SLF1, SNAI1, ALKBH1, SHOX2, DUSP5, ALG10B, PCF11, TET3, SMARCAD1, PIGH, ALG8, CELF2, PDE8B, RRM2B, RBBP6, ACTR6, ADAMTS16, SCLT1, GPBP1, AICDA, TPPP3, RNPC3, NAALAD2, IKBIP, PIPOX, SLC36A4, ZBTB20, NR2F2, NUP43, TIMELESS, NEK10, CDC6, ZBTB16, LYRM7, PLK4, PRKG2, DNAH6, ETAA1, CD247, DHFR, LIN28B, MELK, CCDC71L, TNPO1, UBA6, DDR2, NUSAP1, TRIM17, SLC27A3, TRIM43B, THAP2, SLC35A5, BTAF1, ANGPT1, CRIM1, VGLL4, TMEM72, ADAM33, PIGM, GULP1, SHANK2, KNTC1, TMPO, SEMA6D, BLM, PRRX1, PIH1D2, XKR5, NLRP2
